Paper: PMC7403505
Gene lists read by software from the paper's tables and supplementary files (Rummagene). Names were converted to human gene symbols, whatever the organism studied; row order is not kept.

Column: Table_2.XLSX-Gene-Unnamed_2
Caption: GO item was enriched, and the gene set and SNPs set was present in **Supplementary Table S2**  Click here for additional data file
Genes (15): RPS29, TNC, COL6A3, MDGA2, PDZRN4, GXYLT1, TPX2, YAF2, SPOP, CTBP1, MLPH, BCL2L1, DHRS7, CMPK2, SNTG1
